Paper: PMC6640157
Gene lists read by software from the paper's tables and supplementary files (Rummagene). Names were converted to human gene symbols, whatever the organism studied; row order is not kept.

Column: Table_2.xlsx-Sheet1-GSE86469
Caption: by the Davies-Bouldin index also supported this conclusion, as shown in the supplementary files (**Supp 2**)  Feature genes of four human pancreas scRNA-seq datasets  Click here for additional data file
Genes (48): ABCC8 ADCYAP1 ANO5 ANXA2 BAG4 BMP5 BTG2 CD44 CD99L2 CPNE8 DDAH1 DEPP1 EDEM1 EFNA5 FAP FICD G6PC2 GC GCG GPX3 HADH HEPACAM2 IAPP INS LDHA LDHB LOXL4 PAPPA2 PARP9 PCSK1 PDK4 PFKFB2 PLK2 PPM1H PRUNE2 RBP4 RGS2 RGS4 RPS4Y1 RRAGD SERPINA1 SLC39A11 SOX4 SPP1 TM4SF4 TMEM176B TTR TXLNA

Column: Table_2.xlsx-Sheet1-GSE81547
Genes (49): ABCC8 ANXA4 CD24 CD44 CELA3A CELA3B CHGA CHGB CLPS CPA1 CPA2 CPB1 CPE CRYBA2 CTRB1 CTRB2 CTRC ENPP2 GATM GC GCG GP2 GPX3 INS LDHA PAM PCSK2 PDK4 PLA2G1B PNLIP PRSS1 PRSS3 PTPRN QPCT REG1A REG1B SCG2 SCG3 SCG5 SCGN SERPINA1 SERPINA3 SLC30A8 SLC7A8 SPINK1 TACSTD2 TM4SF1 TM4SF4 TTR

Column: Table_2.xlsx-Sheet1-GSE81608
Genes (49): ANXA2 ARRDC3 CDKN1C COMMD3 CRYBA2 DDIT3 DEPP1 DLK1 FABP5 FAP FXYD2 FXYD5 G6PC2 GC GCG GPX3 HADH IAPP ID2 IFI30 INS LDHA MRPL27 MT1F MT1X MT2A NPY NUDT19 PCP4 PDK4 PFKFB2 PON2 PPY PSME2 RBP4 RELL1 RGS2 RGS4 RPS4Y1 SAT1 SCGB2A1 SERPINA1 SMIM24 SST TM4SF4 TMEM208 TMEM60 UCHL1 VPS25

Column: Table_2.xlsx-Sheet1-GSE83139
Genes (48): ANXA4 C3 CD24 CD44 CFB CHGB DDAH1 EFNA5 ENPP2 FAP FGF12 G6PC2 GC GCG GPX3 HADH IAPP IFITM3 INS INS-IGF2 LCN2 MMP7 NEUROD1 NFIB PAX6 PCSK1 PCSK2 PDK4 PFKFB2 PIGR PRSS1 REG1A RGS4 SCG2 SCG3 SCG5 SCGN SERPINA1 SERPINA3 SLC30A8 SOX4 SPINK1 SPP1 TFPI TM4SF1 TM4SF4 TSPAN7 TTR

Column: Table_2.xlsx-Sheet3-ABCC8
Genes (128): ABCC8 ADCYAP1 ANO5 ANXA2 ANXA4 ARRDC3 BAG4 BMP5 BTG2 C3 CD24 CD44 CD99L2 CDKN1C CELA3A CELA3B CFB CHGA CHGB CLPS COMMD3 CPA1 CPA2 CPB1 CPE CPNE8 CRYBA2 CTRB1 CTRB2 CTRC DDAH1 DDIT3 DEPP1 DLK1 EDEM1 EFNA5 ENPP2 FABP5 FAP FGF12 FICD FXYD2 FXYD5 G6PC2 GATM GC GCG GP2 GPX3 HADH HEPACAM2 IAPP ID2 IFI30 IFITM3 INS INS-IGF2 LCN2 LDHA LDHB LOXL4 MMP7 MRPL27 MT1F MT1X MT2A NEUROD1 NFIB NPY NUDT19 PAM PAPPA2 PARP9 PAX6 PCP4 PCSK1 PCSK2 PDK4 PFKFB2 PIGR PLA2G1B PLK2 PNLIP PON2 PPM1H PPY PRSS1 PRSS3 PRUNE2 PSME2 PTPRN QPCT RBP4 REG1A REG1B RELL1 RGS2 RGS4 RPS4Y1 RRAGD SAT1 SCG2 SCG3 SCG5 SCGB2A1 SCGN SERPINA1 SERPINA3 SLC30A8 SLC39A11 SLC7A8 SMIM24 SOX4 SPINK1 SPP1 SST TACSTD2 TFPI TM4SF1 TM4SF4 TMEM176B TMEM208 TMEM60 TSPAN7 TTR TXLNA UCHL1 VPS25
